Paper: PMC12030231
Gene lists read by software from the paper's tables and supplementary files (Rummagene). Names were converted to human gene symbols, whatever the organism studied; row order is not kept.

Column: pharmaceutics-17-00462.nxml-Table_1-Target
Genes (5): CCDC40, DNAH5, MCIDAS, RSPH4A, TP73
